Gene lists read by software from the paper's tables and supplementary files (Rummagene). Names were converted to human gene symbols, whatever the organism studied; row order is not kept.

Genes (9): ACAN, DCN, KRT14, KRT15, POU5F1, SOX2, SOX9, SPP1, VEGFA
Column: 12015_2021_10187_MOESM1_ESM.docx-0-Primer
Caption: Total RNA was isolated using the phenol–chloroform method [**1**]  Supplementary file1 (DOCX 13 KB)

Paper: PMC8149919
